Gene lists read by software from the paper's tables and supplementary files (Rummagene). Names were converted to human gene symbols, whatever the organism studied; row order is not kept.

Genes (10): ATP5PF, F10, F11, F12, F2, F3, F5, F7, F8, F9
Column: FSN3-11-284.nxml--Unnamed_4; FSN3-11-284.nxml--Samples; FSN3-11-284.nxml--Trial
Caption: Hydrolysis Index (HI), Predicted Glycemic Index (PGI), and fructan loss is presented in Table **5**  In vitro nutritional characteristics of wheat breads supplemented with inulin containing reconstituted wheat flourTotal sugarF1F2F3F4F5F6F7F8F9F10F11F12F13F14F15F16

Paper: PMC9834865
